Paper: PMC3287903
Source: Rummagene, which extracts columns of genes from supplementary tables. Genes are given as human symbols even where the study used another organism, and not in the table's order.

Column: 1753-6561-5-S9-S64.nxml--Gene
Caption: scenario 1, we test at a fixed threshold for significance (Figure 1). For scenarios **2**  Bias in genetic effect estimates for a rare tag SNP and multiple rare causal SNPsFLT4PLATSREBF1VLDLRVWFPTK2B
Genes (6): FLT4, PLAT, PTK2B, SREBF1, VLDLR, VWF
